Paper: PMC5458552
Source: Rummagene, which extracts columns of genes from supplementary tables. Genes are given as human symbols even where the study used another organism, and not in the table's order.

Column: ncomms15606.nxml--Reported_genes
Caption: same direction of effect in MANOLIS and Pomak. We identify 9 previously-reported GWAS signals (**Table 1**)  Summary statistics at established lociAPOC1, APOC2, APOECRPAPOA1APOC3CILP2LPLCETPMYB, HBS1LTRIM68
Genes (7): APOA1, APOC3, CETP, CILP2, CRP, LPL, TRIM68
